Source: Rummagene, which extracts columns of genes from supplementary tables. Genes are given as human symbols even where the study used another organism, and not in the table's order.

Genes (8): ACE, CALU, CCR2, EPHX2, MGP, MMP3, SELE, VKORC1
Column: CMJ-130-1113.nxml--Gene
Caption: These genes have been grouped according to their mechanism of action in different categories [**Table 1**]  Genes associated with vascular calcification grouped according to their mechanism of actionCCR2ACEELAM-1EPHX2GPx-1MMP3BMPMGPCALUVKORC1

Paper: PMC5421183
